Gene lists read by software from the paper's tables and supplementary files (Rummagene). Names were converted to human gene symbols, whatever the organism studied; row order is not kept.

Genes (10): KCNK5, KCNK12, KCNK3, KCNK18, KCNK1, KCNK16, KCNK9, KCNK10, KCNK13, KCNK2
Column: v1.xml-TABLE_1-Channel

Genes (8): KCNK10, KCNK3, KCNK9, KCNK2, KCNK12, KCNK4, KCNK18, KCNK1
Column: v1.xml-TABLE_2-Channel

Genes (6): KCNK4, KCNK10, KCNK18, KCNK3, KCNK2, KCNK9
Column: v1.xml-TABLE_3-K2P_target

Paper: PMC13582297
